Paper: PMC4050347
Gene lists read by software from the paper's tables and supplementary files (Rummagene). Names were converted to human gene symbols, whatever the organism studied; row order is not kept.

Column: mmc2.xlsx-Final_Table-Unnamed_1
Caption: were upregulated in the GFP+EpCAM+ fraction compared to the GFP−EpCAM+ fraction (Figure 3A; see **Tables S1**)  Table S1. Average Probe Signals in 115 Probe Sets Differing Greater Than 3.0-Fold Upregulated in GFP+EpCAM+ versus GFP−EpCAM+ Cells, Related to Figure 3A
Genes (93): ABCA12, ACKR3, ACTA1, ACTA2, ACTG2, ADARB1, ANOS1, APCDD1, APCDD1L, APP, BEX3, C14orf132, CCDC3, CCDC85A, CGB5, COL17A1, COL7A1, CREB5, CXCL14, CYBRD1, CYP26A1, CYYR1, DLK2, DLL1, DLX3, DOCK8, DSG3, DST, EDN2, FAXC, FBLN2, FEZ1, FGFBP1, FRAS1, FREM2, FST, GALNT18, GJB2, GJB6, GPNMB, IL24, IRX2, IRX3, IRX4, IRX5, ITGA6, JAG2, KCNMB1, KIF5C, KREMEN2, KRT1, KRT14, KRT15, KRT16, KRT17, LAMB3, LFNG, LHX3, LRIG1, MAF, MN1, MYL7, PALM, PAMR1, PARD6G, PDPN, PTPRD, RAB7B, RALYL, REC8, RETREG1, SEMA3F, SEPTIN5, SH3PXD2A, SLC47A2, SNCA, SRPK2, TAGLN, TFAP2B, TH, TMEFF2, TNC, TNFRSF19, TNMD, TP63, VCAN, VIPR1, VIT, WNT10A, WNT3, WNT4, WNT7B, ZNF385B

Column: mmc3.xlsx-Final_Table-Unnamed_1
Caption: the GFP+EpCAM+ fraction compared to the GFP−EpCAM+ fraction (Figure 3A; see Tables S1 and **S2**)  Table S2. Average Probe Signals in 213 Probe Sets Differing Greater Than 3.0-Fold Upregulated in GFP−EpCAM+ versus GFP+EpCAM+ Cells, Related to Figure 3A
Genes (183): ACTC1, ADAM19, ADAMTS9, ADORA2B, ADRA1B, AIM2, ALDH1A3, ALPL, ANKS1A, ANXA2, APOA1, ATP1B1, ATP6V1B1, BBOX1, BGN, BMP4, C1QTNF6, C1orf116, C5orf46, CALB2, CDH10, CDH11, CDH17, CEMIP, CGN, CKMT2, CLDN18, CLDN23, CLDN7, CLIC3, CLIC5, CMTM7, COBL, COL12A1, COMT, COXFA4L3, CPXM2, CPZ, CRISPLD2, CRYAA, CSF3R, CST6, CTHRC1, CTSB, CTSC, CXCL12, CYP26B1, DBNDD1, DBNDD2, DPYSL3, DUSP5, EFHD1, ELMOD1, EMILIN2, EMP1, ENC1, EPAS1, FAM107B, FGA, FGB, FGG, FRZB, FUT4, FXYD5, GABRP, GASK1B, GLIS3, GNG10, GPR37, GUCY1A1, GYG1, HAND1, HES2, HEY1, HMGCS2, HOXB2, HPGD, IER5, IGDCC3, IGFBP3, IL2RB, ISL1, KCNF1, KLK6, KRT13, KRT23, KRT4, KRT7, KRT72, KRT8, KRT80, LBH, LIMCH1, LIN28A, LIPG, LRATD2, LRRN4, LUM, LY6E, LYPD3, MAL, MAPRE2, MLPH, MME, MUC1, MUC16, NABP1, NDNF, NDRG1, NHERF1, NPY, NR2F2, OLR1, OSR1, OXGR1, P2RY2, P2RY6, PAQR8, PLAAT3, PLAC8, PLAC9, PMP22, PNKD, PODXL, PPFIBP2, PRKCH, PTGES, RAB11FIP1, RAMP1, RGCC, RGS16, RGS2, RHPN2, RIPOR2, S100A3, S100A4, S100A8, S100A9, S100P, SCGB3A2, SCNN1A, SDCBP, SEMA3E, SEMA6A, SERPINB2, SERPINB6, SFRP1, SH3BGRL2, SH3KBP1, SHISA2, SIGLEC6, SLC12A2, SLC16A10, SLC16A3, SLC35F2, SLC38A11, SLC39A8, SLC44A3, SLIT2, SLN, SMYD1, SOX9, SPINK1, SPP1, SPRR3, SVEP1, TACSTD2, TCIM, TFPI, TGFBI, TGM2, TJP2, TMEM51, TRIB3, TRIM55, TSPAN8, TTYH1, UBASH3B, UBL3, VGF, VIM, VTCN1, ZC3HAV1
